Paper: PMC4224989
Gene lists read by software from the paper's tables and supplementary files (Rummagene). Names were converted to human gene symbols, whatever the organism studied; row order is not kept.

Column: pr500370g_si_003.xlsx-Stat_sig_and_Diff_regulated-Gene_Symbol
Caption: pr500370g_si_003.xlsx
Genes (347): TBCE, H4C1, SPTBN1, DCPH1, ADAP1, PSMC5, PLOD2, SMAP1, LAMB3, KIF22, TSPYL5, RPP40, KRT19, IFIT3, PRAG1, PLOD3, CALR, BAG2, UBA6, FLNC, ARHGEF10, CHUK, H1-10, TMED10, HDHD5, GNAQ, DDX27, UCHL1, ACADVL, TRMT10C, IQGAP1, TGM2, KRT5, NOC3L, ME1, SFN, ORC4, MGLL, CBFB, TCF25, HS1BP3, PPIE, SUB1, DDT, PELO, DNAJC11, UBE2L3, NOC4L, SF3B6, UBXN4, KRT17, ATOX1, TECR, ROCK2, PFAS, SDHB, TRIR, ARHGAP35, ADAMTSL4, CHTF18, CPNE3, CEP97, DPYSL2, NFKB1, POLE, DPP9, SNX3, IRGQ, NUCB1, DSP, MYO18A, HK1, STAP2, CLASP2, FNBP1L, APOO, UTP4, PXDN, MIF, HERC4, ARHGAP5, CDH1, MAP2K2, AHNAK2, OGA, VCL, CUL5, BOLA2, NIT2, MYO1B, IGF2BP1, MAPK8, NF1, GRIPAP1, MTX2, MICALL1, ALDH4A1, MAPK14, AKR7A2, ARHGAP17, RHOC, ASS1, CLASP1, ZWINT, GNS, UTP20, LEMD2, YARS2, HNRNPLL, TOR1A, TOM1L2, NCAPD2, ATP2A2, DARS2, MAP2K3, HIP1R, VASN, RAP1GDS1, PAPSS2, PARVA, RNPEP, LPCAT1, MOGS, SPTBN2, SNX9, NHERF2, VPS28, STXBP1, WRNIP1, PPP5C, UBASH3B, GALNT3, GSDMD, NCAPD3, PUS7, HSPA1L, CLPB, OGT, ACACA, VAT1, TRIM16, COG5, GNE, CHMP4A, MPST, TARBP1, SNRNP70, SLC25A10, SERPINB1, NIBAN1, PDHA1, FTSJ3, RBM10, LYPLAL1, NPLOC4, GPI, PODXL, FAM91A1, NAPRT, GSTP1, CRNKL1, PITPNB, EFEMP1, PPAN, VPS35, STUB1, TAGLN, NARS1, ZNF22, DDAH2, CBL, ACOX1, NIPSNAP1, TAPBP, COLGALT1, GLG1, HINT1, MDP1, TNC, AFAP1L2, SSU72, PYCR3, TPP1, OTUD6B, CASP6, VPS29, PARN, ABR, ALCAM, UCHL3, LRATD2, DNAJC5, ALDH1B1, MAPK1, SELENOF, AHCYL2, DSG2, PPIL1, FOXRED1, KDM3B, MDN1, NUCLEOLIN, GLS, HGH1, STAT3, ATP5ME, ZFP91, KRT18, SPART, HDAC2, RAB1A, ITPR3, HSPD1, RAB5C, ERGIC1, VDAC1, LRRC40, ALYREF, EHD1, SMS, FUBP1, USP14, ISOC2, DST, SACK1H, MET, TOR1AIP1, NPEPPS, ACADM, UBFD1, LAMA3, IGF2BP2, CYRIB, CTSB, EMD, TRNT1, IPO9, BAIAP2L1, BDH1, ITGA3, GTF3C5, COMT, COASY, LDHB, ATL3, SUPV3L1, VDAC2, PSMD14, MTDH, CDH3, TWF1, NXF1, TMED1, GPS1, CDK1, PFKP, NANS, MAP1B, PTPN12, TFRC, DDX5, PSME3, TMCO1, PCYOX1, DHRS1, ACO1, IRF2BP2, ARHGDIA, WDR11, EVPL, EPHB4, PNPO, EIF2B5, VPS50, DOCK7, IQGAP3, PRDX5, NOC2L, ACOT9, DPP7, PPME1, MCAM, BCL2L13, DNMBP, SH3GL1, MCM5, NISCH, PLPBP, GSTM3, VARS1, CSTF3, BICD2, HSPA6, GINS4, BPGM, PPL, STIM1, ABCD3, SND1, ANPEP, CORO1A, EPN1, LAMC1, PPT1, SQOR, CKB, MCM4, CNDP2, ATP5F1B, EXOSC6, CCT6A, FLNA, CD2AP, TEX10, RANBP1, F3, TCP1, MCM3, PPIF, NEK7, DHPS, F11R, MAPK13, NUDCD1, GAMT, MCCC2, CPT2, POLA2, SLC35B2, TMSB4X, AGL, LAMC2, PTGES, MCM7, HNRNPH1, SDF2, OSBP, UBXN7, ETF1, PACSIN3, CAT, SAR1A, PIP4K2C, SPECC1, TXN, GLB1, P4HA1

Column: pr500370g_si_003.xlsx-HBE_specific-Gene_Symbol
Caption: pr500370g_si_003.xlsx
Genes (51): MXRA7, PDP1, TRIM29, PPP3CB, UBE2B, FBXO2, UPF2, LRRFIP2, TOP3B, LDLR, TAF9, FTL, LMCD1, STX3, HMCES, TIMP3, TYW1, PDCD4, RIDA, ARAF, ABCC4, HJURP, AASS, SQLE, TLE1, MCM8, CISD1, DCBLD2, ATG16L1, ASRGL1, EXD2, CCDC120, ANAPC4, GALNS, LMO7, LOXL2, MAPRE2, NCS1, ATP1A3, GHITM, COQ6, TRUB1, MACROD1, NACAD, IBTK, HSPA12A, DPYSL5, POLG, MTMR3, HYI, LPCAT4

Column: pr500370g_si_003.xlsx-CFBE_Specific-Gene_Symbol
Caption: pr500370g_si_003.xlsx
Genes (68): TMEM87A, CUL7, SLC27A2, DLC1, NGFR, RAB3D, SUMO3, ATP13A1, DHRS2, TNFRSF21, IFIT1, MRM3, CSPG4, TGM1, C6, TRPM4, EFHD1, C1orf116, OPTN, KYNU, JMJD7, NDRG1, DVL2, THBD, ZNF316, NAGLU, TUBGCP6, MTSS2, POFUT2, SACK1B, LRRC57, PLAUR, LSM3, MRS2, FKBP10, RRP7A, LPGAT1, ANKZF1, IVL, CA2, HERC1, CYRIA, CMBL, CPEB4, ISCU, LPL, CYP2S1, BIRC2, TKFC, RHEB, VAMP7, NEU1, PLEKHG3, PRSS8, UBE2G2, CUL9, MISP, PMVK, SLC38A2, DAPP1, SRSF9, GORASP1, SMG6, TADA3, PADI2, ARID3A, SLC2A3, HMGA2
